Paper: PMC7112652
Source: Rummagene, which extracts columns of genes from supplementary tables. Genes are given as human symbols even where the study used another organism, and not in the table's order.

Column: main.nxml--Gene
Caption: h. Substantially greater changes in immune gene expression levels were observed (Fig. 6 and **Table 3**)  Swine immune marker expression (Ct values) of PBMC sample cDNAs following PRRSV vaccination with MLV alone or in combination with pINA or pANI plasmidsGeneIFNGIL12BIL12RB2IL15IL18IL23bSTAT1TNFAIL4IL13bIL25SOCS1STAT6IFNAIL1BIL6IL8TLR2TLR4CSF2IL10TGFB1SLC11A1RPL32
Genes (24): CD80, CD86, CXCL8, IFNG, IL10, IL12A, IL12B, IL12RB2, IL13, IL15, IL18, IL1B, IL2, IL4, IL5, IL6, RPL32, SOCS1, STAT1, STAT4, STAT6, TGFB1, TLR2, TLR4

Column: main.nxml--Gene_1
Genes (22): CD80, CD86, CXCL8, IFNG, IL10, IL12A, IL12B, IL12RB2, IL13, IL15, IL18, IL1B, IL2, IL25, IL4, IL5, IL6, RPL32, STAT4, STAT6, TGFB1, TNF

Column: main.nxml--Treatment
Genes (22): CSF2, CXCL8, IFNG, IL10, IL12B, IL12RB2, IL13, IL15, IL18, IL1B, IL25, IL4, IL6, RPL32, SLC11A1, SOCS1, STAT1, STAT6, TGFB1, TLR2, TLR4, TNF
